Gene lists read by software from the paper's tables and supplementary files (Rummagene). Names were converted to human gene symbols, whatever the organism studied; row order is not kept.

Genes (19): BRCA2 DSP DSC2 FBN1 ACTA2 KCNQ1 COL3A1 LMNA ACTC1 MEN1 GLA APOB LDLR DSG2 BRCA1 KCNH2 APC CACNA1S MLH1
Column: NIHMS920084-supplement-Supplementary___Appendix__online_only_material__etc__.docx-2-ACMG_56_Genes_NCV_Scores
Caption: we separately analyzed the density of variants with citations, using the canonical protein-coding length (**Supplementary Materials**)

Genes (19): MSH6 PRKAG2 MYBPC3 PTEN MYH11 NTRK1 MYLK PMS2 MSH2 MUTYH RYR2 MYH7 PKP2 RET RYR1 PCSK9 MYL3 NF2 MYL2
Column: NIHMS920084-supplement-Supplementary___Appendix__online_only_material__etc__.docx-2-ACMG_56_Genes_NCV_Scores_2
Caption: we separately analyzed the density of variants with citations, using the canonical protein-coding length (**Supplementary Materials**)

Genes (17): SDHD WT1 SCN5A TNNT2 TNNI3 TSC1 SDHB SMAD3 TGFBR2 TGFBR1 VHL SDHAF2 TP53 TSC2 TPM1 STK11 TMEM43
Column: NIHMS920084-supplement-Supplementary___Appendix__online_only_material__etc__.docx-2-ACMG_56_Genes_NCV_Scores_4
Caption: we separately analyzed the density of variants with citations, using the canonical protein-coding length (**Supplementary Materials**)

Paper: PMC6070443
